Paper: PMC2672416
Source: Rummagene, which extracts columns of genes from supplementary tables. Genes are given as human symbols even where the study used another organism, and not in the table's order.

Column: v1.xml-Table_2-Unnamed_6
Genes (8): ADAM30 ADAMTS9 BCL11A DCD JAZF1 NOTCH2 THADA VEGFA
